Source: Rummagene, which extracts columns of genes from supplementary tables. Genes are given as human symbols even where the study used another organism, and not in the table's order.

Genes (14): ATG16L1, ATG2A, ATG5, BECN1, GABARAP, GABARAPL1, GABARAPL2, MAP1LC3A, MAP1LC3B, MAP1LC3C, RB1CC1, SH3GLB1, ULK2, WIPI2
Column: NIHMS208952-supplement-5.xlsx-Untreated_MS_Data_Set-Bait; NIHMS208952-supplement-5.xlsx-Torin_MS_Data_Set-Bait

Genes (1458): AAMP, AAR2, AARS1, AASDHPPT, AATF, ABCD3, ABCE1, ABCF1, ABCF2, ACAD11, ACAD9, ACADM, ACBD3, ACLY, ACOT7, ACP1, ACSL3, ACSL4, ACTA1, ACTA2, ACTB, ACTL6A, ACTN1, ACTR1A, ADAR, AFG2A, AFG2B, AFG3L2, AGK, AGL, AGO1, AGO2, AGO3, AGPS, AHCY, AHSA1, AIFM1, AIP, AKAP8, AKAP8L, ALB, ALDH18A1, ALDH1B1, ALDH3A2, ALDH7A1, ALDOA, ALYREF, AMD1, AMPD1, ANK2, ANKRD17, ANO8, ANXA2, ANXA7, AP1G1, AP2A2, AP2B1, AP2M1, AP3M1, APOBEC3B, APOBEC3C, APOBEC3D, ARF1, ARFGAP1, ARID1A, ARID1B, ARL1, ARMC6, ASL, ATAD3A, ATAD3B, ATG101, ATG12, ATG13, ATG14, ATG16L1, ATG16L2, ATG2B, ATG3, ATG4B, ATG5, ATG7, ATP1A1, ATP1A2, ATP1B3, ATP2A1, ATP2A2, ATP2A3, ATP5F1A, ATP5F1B, ATP5F1C, ATP5MF, ATP5MK, ATP5PO, ATP6V1G2, ATP8A1, ATXN2, ATXN2L, AURKA, B3GLCT, BABAM2, BAG2, BAG3, BAG4, BAG5, BCAS2, BCAS3, BCCIP, BCKDHA, BCLAF1, BECN1, BET1L, BIRC6, BLMH, BOLA2, BOP1, BPTF, BRCC3, BRI3BP, BRIX1, BSG, BUB3, C11orf58, C1QBP, C1orf35, C8orf33, C9orf72, CACYBP, CAD, CALM1, CALR, CAMK2D, CAMK2G, CANX, CAPRIN1, CAPZA1, CAPZB, CARM1, CAVIN1, CBR1, CBS, CBX1, CBX3, CCAR2, CCDC12, CCDC47, CCNB1, CCNK, CCS, CCT2, CCT3, CCT4, CCT5, CCT6A, CCT7, CCT8, CD2BP2, CDC20, CDC37, CDC42BPG, CDC42EP1, CDC5L, CDK3, CDK4, CDKN2A, CDKN2AIP, CENPQ, CETN3, CFL1, CHERP, CHTF18, CHTOP, CIRBP, CISD1, CKAP4, CKB, CLIC1, CLPB, CLTC, CLTCL1, CNN3, CNOT1, CNP, COASY, COLGALT1, COPA, COPB1, COPB2, COPG1, COPS2, COPS4, CORO1C, COXFA4, CPNE2, CPNE3, CPNE7, CPOX, CPS1, CPSF1, CPSF2, CPSF3, CPSF6, CR2, CREB1, CRKL, CSE1L, CSNK1A1L, CSNK1D, CSNK2A1, CSRP2, CSTB, CTNND1, CTPS1, CTSB, CTSD, CTTN, CUL1, CUL3, CYB5R3, DACT2, DAP3, DARS1, DAZAP1, DBN1, DBNL, DCAF7, DCTN1, DCTN2, DCTN4, DDB1, DDX1, DDX17, DDX18, DDX19B, DDX21, DDX24, DDX27, DDX39A, DDX3X, DDX4, DDX41, DDX46, DDX47, DDX5, DDX50, DDX54, DDX6, DFFA, DHRS7B, DHX15, DHX30, DHX36, DHX57, DHX8, DHX9, DICER1, DIMT1, DIS3, DKC1, DLAT, DLD, DLK1, DMBT1, DNA2, DNAAF4, DNAH2, DNAJA1, DNAJA2, DNAJA3, DNAJB1, DNAJB11, DNAJB4, DNAJB6, DNAJC10, DNAJC7, DNAJC9, DND1, DNM2, DNMT1, DNTTIP2, DOCK2, DOCK7, DPF2, DPM1, DRG1, DSG1, DSG4, DSP, DUSP14, DUT, DYNC1H1, DYNC1I2, DYNC1LI1, DYNLRB1, DZIP3, EBNA1BP2, ECHDC1, EDARADD, EDC3, EEF1A1, EEF1A2, EEF1B2, EEF1D, EEF1G, EEF2, EFTUD2, EIF2AK2, EIF2S1, EIF2S2, EIF2S3, EIF3A, EIF3B, EIF3C, EIF3D, EIF3F, EIF3G, EIF3I, EIF3K, EIF3L, EIF4A1, EIF4A3, EIF4B, EIF4EBP3, EIF5A, EIF5A2, EIF5B, EIF6, ELAVL1, ELAVL2, ELOB, ELOC, ELP2, EMG1, EML4, ENO1, ENO2, EPB41L2, EPRS1, ERAL1, ERCC3, ERP44, ESYT2, EWSR1, EXOC7, EXOSC10, EXOSC4, EXOSC5, EXOSC6, EXOSC8, EXOSC9, F8, FAF2, FAM120A, FAM120B, FAM216A, FAM91A1, FAR1, FARSA, FASN, FASTK, FAU, FBL, FBXW11, FGFR1, FIP1L1, FKBP4, FKBP5, FKBP8, FLCN, FLG, FLII, FLNA, FLNB, FLNC, FN3KRP, FNIP1, FOXK1, FRG1, FTSJ3, FUBP1, FUBP3, FUS, FXR1, FXR2, FYCO1, G3BP1, G3BP2, G6PD, GABARAP, GABARAPL1, GABARAPL2, GAN, GANAB, GAPDH, GAR1, GART, GATD3, GBE1, GCLM, GCN1, GEMIN4, GEMIN5, GET4, GFAP, GGCX, GIGYF2, GLDC, GLRX3, GLUD1, GMPPA, GMPS, GNA13, GNAI1, GNAI3, GNAL, GNB2, GNL2, GNL3, GNL3L, GPC4, GPHN, GPI, GPRASP2, GRAMD2B, GRB2, GRSF1, GRWD1, GSPT1, GSS, GSTP1, GTF2H1, GTF2H2, GTF2H3, GTF2I, GTF3C5, GTPBP1, GTPBP4, GTSE1, GYG1, GYS1, GYS2, H1-0, H1-10, H1-2, H2AC8, H2AZ2, H2BC13, H2BC21, H4C9, HACD3, HADHA, HADHB, HAT1, HAUS6, HAX1, HBB, HBS1L, HCFC1, HDAC1, HDAC2, HDC, HDLBP, HEATR1, HECTD1, HELLS, HERC4, HFE, HK2, HK3, HLA-A, HLA-B, HLTF, HMCES, HNRNPA0, HNRNPA1, HNRNPA2B1, HNRNPA3, HNRNPAB, HNRNPC, HNRNPCL1, HNRNPD, HNRNPDL, HNRNPF, HNRNPH1, HNRNPH2, HNRNPH3, HNRNPK, HNRNPL, HNRNPM, HNRNPR, HNRNPU, HNRNPUL1, HNRNPUL2, HP1BP3, HPRT1, HSBP1, HSD17B10, HSD17B12, HSD17B4, HSDL2, HSP90AA1, HSP90AB1, HSP90B1, HSPA1B, HSPA1L, HSPA2, HSPA4, HSPA4L, HSPA5, HSPA6, HSPA8, HSPA9, HSPB1, HSPBP1, HSPD1, HSPE1, HSPH1, HUWE1, IARS1, IDH3B, IFT20, IGF2BP1, IGF2BP2, IGF2BP3, IKBKG, ILF2, ILF3, IMMT, IMPDH1, IMPDH2, IPO4, IPO5, IPO9, IQGAP1, IQGAP2, IRAK1, IRGQ, IRS4, ITGA1, JUP, KALRN, KARS1, KATNAL2, KATNB1, KBTBD6, KCTD12, KDM1A, KDM3A, KEAP1, KHDRBS1, KHSRP, KIF11, KIF17, KIF2A, KIF5B, KLB, KLHL12, KLHL31, KPNA1, KPNA2, KPNA4, KPNA6, KPNB1, KRT1, KRT10, KRT13, KRT14, KRT16, KRT2, KRT24, KRT31, KRT33B, KRT35, KRT36, KRT37, KRT4, KRT5, KRT6A, KRT6B, KRT6C, KRT71, KRT75, KRT76, KRT77, KRT78, KRT80, KRT82, KRT85, KRT9, KYAT3, LACRT, LAMC1, LARGE1, LARP1, LARP4, LARP4B, LARS1, LAS1L, LCP1, LDHA, LDHB, LENG8, LEO1, LGALS3, LGALS3BP, LIMA1, LIN7A, LLGL1, LONP2, LRPPRC, LRRC1, LRRC15, LRRC47, LRRC59, LSM12, LSM14B, LSM2, LTV1, LUC7L2, LUC7L3, LYAR, LYN, LYZ, MAGED1, MAGED2, MAP1A, MAP1B, MAP1LC3A, MAP1LC3C, MAP1S, MAP4, MAPK1, MAPK14, MAPK3, MAPKAPK2, MAT2A, MATR3, MBNL1, MCCC2, MCM3, MCM4, MCM5, MCM7, MDH2, MED1, MICU2, MIF, MINAR1, MINDY3, MKLN1, MLF2, MMS19, MOCS3, MOV10, MRM3, MRPL1, MRPL11, MRPL12, MRPL3, MRPL39, MRPL40, MRPL44, MRPS11, MRPS18B, MRPS2, MRPS21, MRPS22, MRPS23, MRPS25, MRPS26, MRPS27, MRPS28, MRPS31, MRPS35, MRPS7, MRPS9, MRTO4, MSH2, MSH6, MSI1, MSI2, MTA2, MTDH, MTERF3, MTHFD1, MTHFD1L, MTHFD2, MTREX, MYB, MYBBP1A, MYH10, MYH9, MYL6, MYL9, MYO1D, MYO6, N4BP2, NACA, NACC1, NAGK, NAMPT, NAP1L1, NAP1L4, NAT10, NCAPG, NCBP1, NCBP3, NCKAP1, NCOA5, NCOA7, NCSTN, NDUFA10, NDUFA5, NDUFA8, NDUFA9, NDUFAF3, NDUFB5, NDUFS3, NEDD4, NEK1, NEK9, NFKB1, NFS1, NIFK, NIP7, NIPSNAP1, NIPSNAP2, NKRF, NLE1, NME1, NMT1, NOC3L, NOL11, NOLC1, NOM1, NONO, NOP16, NOP56, NOP58, NPEPPS, NPM1, NRAS, NRBF2, NSF, NSMAF, NSUN2, NT5DC2, NTPCR, NUB1, NUBP2, NUCLEOLIN, NUDC, NUDT1, NUDT16L1, NUDT21, NUFIP2, NUP133, NUP155, NUP160, NUP188, NUP205, NUP210, NUP214, NUP42, NUP43, NUP62, NUP85, NUP88, NUP93, NUP98, NUSAP1, NXF1, OAT, OBI1, OBSL1, OLA1, P3H1, P4HA1, P4HB, PA2G4, PABPC1, PABPC4, PABPN1, PAICS, PAIP1, PAIP2, PARD3B, PARP1, PASK, PATZ1, PAWR, PBDC1, PCBP1, PCBP2, PCDHB6, PCID2, PCM1, PCMT1, PCNA, PDCD11, PDCD5, PDCD6, PDCD6IP, PDHA1, PDHA2, PDHB, PDIA3, PDIA6, PDXK, PEBP1, PEF1, PES1, PFDN2, PFDN6, PFKL, PFKM, PFKP, PFN1, PFN2, PGAM2, PGAM5, PGK1, PGRMC1, PHB1, PHB2, PHF6, PHGDH, PHKA1, PIK3C2B, PIK3C3, PIK3CG, PIK3R4, PIP, PJA2, PKLR, PKM, PKP1, PKP3, PLEC, PLK1, PLOD1, PLOD2, PLOD3, PLRG1, PMPCB, POFUT2, POLA1, POLD1, POLDIP2, POLDIP3, POLE, POLR1A, POLR1C, POLR1E, POLR2A, POLR2B, POLR2C, POLR2E, POLR2J, POLRMT, POP1, POP7, PPA1, PPAN, PPIA, PPIB, PPIH, PPIL1, PPIL3, PPIL4, PPM1F, PPM1G, PPP1CB, PPP1CC, PPP1R15A, PPP1R9B, PPP2CA, PPP2R1A, PPP2R1B, PPP2R2A, PPP2R2B, PPP2R2D, PPP3CB, PPP4C, PPP5C, PPP6C, PPP6R2, PPP6R3, PRAF2, PRDX1, PRDX2, PRDX3, PRDX4, PRDX6, PRH1, PRKAA1, PRKAA2, PRKAB1, PRKAB2, PRKAG1, PRKAG2, PRKCI, PRKDC, PRKRA, PRMT1, PRMT5, PRMT6, PRP4K, PRPF19, PRPF31, PRPF39, PRPF4, PRPF40A, PRPF8, PRPH, PRPS1, PRPS1L1, PRPSAP1, PRRC2A, PSMA4, PSMA5, PSMA7, PSMB5, PSMC1, PSMC2, PSMC3, PSMC4, PSMC5, PSMC6, PSMD1, PSMD11, PSMD12, PSMD13, PSMD14, PSMD2, PSMD3, PSMD4, PSMD6, PSMD7, PSME3, PSPC1, PTBP1, PTBP2, PTBP3, PTCD3, PTDSS1, PTGES3, PTOV1, PTPN1, PTPRA, PUF60, PUM1, PUM2, PURA, PURB, PUS1, PWP1, PWP2, PYCR1, PYCR3, PYGL, QPCT, RAB13, RAB15, RAB1A, RAB33B, RAB35, RAB3GAP1, RAB3GAP2, RAB5C, RABGAP1, RACK1, RAE1, RALY, RAMAC, RANBP2, RANBP3, RANBP6, RANBP9, RANGAP1, RARS1, RASSF1, RASSF5, RB1CC1, RBBP4, RBBP7, RBFOX2, RBM12B, RBM14, RBM17, RBM28, RBM3, RBM34, RBM39, RBM4, RBM6, RBM8A, RBMS1, RBMX, RBMXL2, RCAN3, RCC1, RCC2, RCN2, RCOR1, RDH13, RFC1, RFC2, RFC4, RFC5, RFX6, RGPD4, RINT1, RNF138, RNMT, RNPS1, RO60, RPA1, RPA3, RPF2, RPIA, RPL10A, RPL10L, RPL11, RPL12, RPL13, RPL13A, RPL14, RPL15, RPL17, RPL18, RPL18A, RPL19, RPL21, RPL22, RPL22L1, RPL23, RPL23A, RPL24, RPL26, RPL26L1, RPL27, RPL28, RPL3, RPL30, RPL31, RPL34, RPL35A, RPL36, RPL36AL, RPL37A, RPL38, RPL3L, RPL4, RPL5, RPL6, RPL7, RPL7A, RPL8, RPL9, RPLP0, RPLP1, RPLP2, RPN1, RPN2, RPS10, RPS11, RPS12, RPS13, RPS14, RPS15, RPS15A, RPS16, RPS17, RPS18, RPS19, RPS2, RPS20, RPS21, RPS23, RPS24, RPS25, RPS27A, RPS27L, RPS29, RPS3, RPS3A, RPS4X, RPS5, RPS6, RPS6KA1, RPS7, RPS8, RPS9, RPTN, RRM1, RRP12, RRP15, RRP1B, RRP8, RRS1, RSL1D1, RTCA, RTCB, RTRAF, RUBCN, RUBCNL, RUVBL1, RUVBL2, SAFB, SAFB2, SAMHD1, SART1, SART3, SCAF4, SCAF8, SCAI, SCARB1, SCOC, SCRIB, SDF2L1, SDF4, SDHA, SDHB, SEC16A, SEC23A, SEC23B, SEC24A, SEC24B, SEC24C, SEC24D, SEC31A, SEC61A2, SEC61B, SEH1L, SELENBP1, SERBP1, SERPINB6, SERPINH1, SET, SETDB1, SF1, SF3A1, SF3A3, SF3B1, SF3B2, SF3B3, SF3B4, SF3B6, SFN, SFPQ, SGO1, SGTA, SH3GL1, SH3GLB1, SH3GLB2, SH3PXD2A, SHB, SHMT1, SHMT2, SKP1, SLC16A1, SLC1A5, SLC25A11, SLC25A12, SLC25A13, SLC25A22, SLC25A3, SLC25A4, SLC25A43, SLC25A5, SLC25A6, SLC27A4, SLC39A14, SLC3A2, SMAD9, SMARCA1, SMARCA4, SMARCB1, SMARCC1, SMARCC2, SMARCD1, SMARCD3, SMARCE1, SMC1A, SMC3, SMC4, SMCR8, SMN1, SMNDC1, SMU1, SNAPC4, SND1, SNRNP200, SNRNP70, SNRPA, SNRPB, SNRPC, SNRPD1, SNRPD2, SNRPD3, SNRPE, SNRPG, SNU13, SNW1, SNX9, SOD1, SON, SORT1, SPAG17, SPART, SPC25, SPDL1, SPTBN1, SPTLC1, SPTLC2, SQSTM1, SRI, SRP14, SRP68, SRP72, SRP9, SRPK1, SRPK3, SRPRA, SRPRB, SRRM1, SRRM2, SRRT, SRSF1, SRSF10, SRSF11, SRSF2, SRSF3, SRSF4, SRSF5, SRSF6, SRSF7, SRSF9, SS18, SS18L1, SSB, SSBP1, SSBP3, SSBP4, SSR1, SSR4, SSRP1, ST13, STAG2, STAU1, STBD1, STIP1, STK3, STK4, STOML2, STRAP, STRBP, STT3A, STUB1, SUCLA2, SUCLG1, SUMO2, SUPT16H, SUPT5H, SYNCRIP, SYNE2, TAF15, TAF9, TAGLN2, TARDBP, TARS1, TBC1D15, TBC1D17, TBC1D2B, TBC1D5, TBK1, TBL3, TCF25, TCOF1, TCP1, TCP11L1, TECR, TERF2, TEX10, TFAM, TFCP2, TFG, TGFBRAP1, THNSL1, THRB, TIA1, TIAL1, TIMM13, TIMM23, TIMM50, TK1, TMED10, TMEM160, TMEM165, TMEM33, TMPO, TMX1, TNNT3, TNRC6A, TNRC6B, TNRC6C, TOE1, TOMM34, TONSL, TOP1, TOP2B, TP53BP2, TPI1, TPM1, TPM3, TPP1, TPR, TRA2A, TRA2B, TRAP1, TRIM21, TRIM28, TRIM33, TRIO, TRIP13, TRIP6, TRMT1, TRMT10C, TRMT112, TRMT1L, TRMT2A, TRMT6, TRNAU1AP, TRPT1, TRPV2, TSLIG3A, TSLIG3B, TSLIG3C, TSR1, TSR2, TTBK2, TTC27, TTC4, TTLL12, TTN, TUBA1A, TUBA1C, TUBA3C, TUBA4A, TUBA4B, TUBAL3, TUBB, TUBB1, TUBB2A, TUBB2B, TUBB3, TUBB4B, TUBB6, TUBG1, TUFM, TULP3, TXN, U2AF1, U2AF2, U2SURP, UBA1, UBA5, UBAP2, UBAP2L, UBE3C, UBP1, UGGT1, ULK1, ULK2, UMPS, UNC45A, UPF1, UPF3B, UQCRC2, UQCRQ, USP10, USP15, USP39, USP47, USP7, USP9X, UTP14A, UTP4, UVRAG, VARS1, VAT1, VBP1, VCP, VDAC1, VIM, VPS18, VPS26A, VPS33A, VPS35, VPS41, VPS4A, VPS4B, VPS8, WASHC3, WBP2, WDFY3, WDR18, WDR26, WDR3, WDR36, WDR41, WDR44, WDR45, WDR45B, WDR5, WDR6, WDR62, WDR77, WDR82, WDR97, WIPI1, WIPI2, WWP1, XPO1, XPOT, XRCC5, XRCC6, XRN2, YARS2, YBX1, YBX3, YES1, YLPM1, YME1L1, YTHDC1, YTHDC2, YTHDF1, YTHDF2, YWHAB, YWHAE, YWHAG, YWHAH, YWHAQ, YWHAZ, ZC3H15, ZC3HAV1, ZC3HAV1L, ZCCHC8, ZFR, ZNF207, ZNF326, ZNF638, ZNF768, ZNG1B, ZNRD2, ZPR1, ZWINT
Column: NIHMS208952-supplement-5.xlsx-Untreated_MS_Data_Set-Symbol

Genes (1278): AAMP, AASDHPPT, ABCE1, ABCF1, ABCF2, ACADM, ACLY, ACOT7, ACP1, ACTA1, ACTA2, ACTB, ACTL6A, ACTN1, ACTR1A, ADAR, ADARB1, ADSL, AFG2B, AFG3L2, AGK, AGL, AGO1, AGO2, AGO3, AGPS, AGRN, AHCY, AHSA1, AIF1L, AIFM1, AK2, AKAP6, AKAP8, AKAP8L, AKR7L, ALB, ALDH18A1, ALDH1B1, ALDH9A1, ALDOA, ALDOC, ALYREF, AMPD1, ANAPC5, ANGPTL4, ANK2, ANKRD17, ANP32B, ANXA2, ANXA5, ANXA7, AP2A2, AP2B1, APOBEC3B, APOBEC3D, ARCN1, ARF1, ARFGAP1, ARHGDIA, ARID1A, ARID1B, ARL1, ARMCX3, ASPH, ATAD3A, ATAD3B, ATG101, ATG12, ATG13, ATG14, ATG16L1, ATG16L2, ATG2B, ATG3, ATG4B, ATG5, ATG7, ATP1A1, ATP1A2, ATP1B3, ATP2A1, ATP2B3, ATP2C1, ATP5F1A, ATP5F1B, ATP5F1C, ATP5MF, ATP5PO, ATP6V1G2, ATXN2, ATXN2L, BAG2, BAG3, BAG4, BAG5, BCAS2, BCCIP, BCKDHA, BCL7C, BECN1, BLVRA, BNC2, BRIX1, BSG, BTBD8, BUB3, C1QBP, C8orf33, C9orf72, CACYBP, CAD, CALM1, CALR, CAMK2G, CANX, CAPRIN1, CAPZA1, CAPZB, CARM1, CARS1, CASK, CBR1, CBR3, CBS, CCAR2, CCT2, CCT3, CCT4, CCT5, CCT6A, CCT7, CCT8, CDC37, CDC5L, CDK4, CDKN2AIP, CDSN, CEP170, CEP76, CFL1, CHERP, CHI3L2, CHTOP, CIRBP, CKAP4, CKB, CLIC1, CLNS1A, CLPB, CLPX, CLTC, CLTCL1, CNN2, CNN3, CNP, COPA, COPB1, COPB2, COPS4, CORO1C, COX11, COXFA4, CPNE3, CPNE7, CPS1, CPSF1, CPSF3, CPSF6, CREB1, CRKL, CSE1L, CSNK1D, CSNK2A1, CSNK2B, CSRP2, CSTB, CSTF3, CTBP2, CTNND1, CTPS1, CTSB, CTTN, CUL1, CUL3, CYP2C9, CYTH3, DAP3, DARS1, DAZAP1, DBN1, DCAF7, DCD, DCTN1, DCTN2, DDB1, DDOST, DDT, DDX1, DDX17, DDX18, DDX21, DDX24, DDX27, DDX39A, DDX3X, DDX4, DDX41, DDX42, DDX47, DDX5, DDX50, DDX54, DDX55, DDX6, DFFA, DHRS7B, DHX15, DHX30, DHX36, DHX57, DHX8, DHX9, DIMT1, DIS3, DKC1, DLAT, DLD, DLK1, DMPK, DNAJA1, DNAJA2, DNAJA3, DNAJB1, DNAJB11, DNAJB2, DNAJB4, DNAJB6, DNAJC10, DNAJC27, DNAJC7, DNM2, DOCK11, DOCK2, DOCK7, DPF2, DPM1, DRG1, DSC1, DSCC1, DSG1, DSG4, DSP, DTX3L, DUT, DYNC1H1, DYNC1I2, DYNC1LI1, DYNLL1, EBNA1BP2, ECH1, ECHDC1, EDARADD, EEF1A1, EEF1A2, EEF1B2, EEF1D, EEF1G, EEF2, EFTUD2, EIF2AK2, EIF2S1, EIF2S2, EIF2S3, EIF3A, EIF3B, EIF3C, EIF3D, EIF3G, EIF3I, EIF4A1, EIF4A3, EIF4B, EIF4EBP3, EIF5A, EIF5A2, EIF5B, EIF6, ELAVL1, ELAVL2, ELOC, EMD, EMG1, ENO1, ENO2, EPRS1, ERAL1, ERCC3, ERP44, ETF1, ETFA, EWSR1, EXOSC10, EXOSC2, EXOSC4, EXOSC6, EXOSC7, EXOSC8, EXOSC9, F7, F8, FAF2, FAM120A, FAM120B, FARS2, FARSA, FASN, FAU, FBL, FBXL8, FBXO11, FBXW11, FGFR1, FHL1, FIP1L1, FKBP4, FKBP5, FKBP8, FLCN, FLG, FLNA, FLNB, FLNC, FN3KRP, FNIP1, FOXK1, FRG1, FTSJ1, FTSJ3, FUBP1, FUBP3, FUS, FXR1, FYCO1, G3BP1, G3BP2, GABARAP, GABARAPL1, GABARAPL2, GAN, GANAB, GAPDH, GAR1, GART, GCAT, GCN1, GEMIN5, GFAP, GFM1, GFPT1, GLDC, GLRX3, GLUL, GLYR1, GMPPA, GMPS, GNA13, GNAI3, GNAL, GNB2, GNL2, GNL3, GOT2, GPI, GPN1, GPX4, GRB2, GRPEL1, GRSF1, GRWD1, GSPT1, GSS, GSTP1, GTF2H1, GTF2H3, GTF2I, GTF3C5, GTPBP1, GTPBP4, GTSE1, GYS1, GYS2, H1-0, H1-10, H1-2, H2AC8, H2AZ2, H2BC21, H4C9, HACD3, HADHA, HAT1, HAUS6, HAX1, HCFC1, HDAC1, HDHD5, HDLBP, HECTD1, HGH1, HK1, HK3, HLA-B, HNRNPA0, HNRNPA1, HNRNPA2B1, HNRNPA3, HNRNPAB, HNRNPC, HNRNPCL1, HNRNPD, HNRNPDL, HNRNPF, HNRNPH1, HNRNPH2, HNRNPH3, HNRNPK, HNRNPL, HNRNPM, HNRNPR, HNRNPU, HNRNPUL1, HNRNPUL2, HP1BP3, HPRT1, HSBP1, HSD17B10, HSD17B12, HSD17B4, HSDL2, HSFY1, HSP90AA1, HSP90AB1, HSP90B1, HSPA1B, HSPA1L, HSPA2, HSPA4, HSPA4L, HSPA5, HSPA6, HSPA8, HSPA9, HSPB1, HSPBP1, HSPD1, HSPE1, HSPH1, HTRA2, HUWE1, HYOU1, IARS1, IDH3A, IFT20, IGF2BP1, IGF2BP2, IGF2BP3, ILF2, ILF3, IMMT, IMPDH2, IPO5, IPO9, IQGAP1, IQGAP2, IQSEC3, IRAK1, IRS4, JUP, KARS1, KATNAL2, KBTBD6, KCNH2, KCTD12, KDM1A, KEAP1, KHDRBS1, KHSRP, KIF11, KIF2A, KIF5B, KLHL12, KLHL31, KLHL8, KPNA1, KPNA2, KPNA3, KPNA4, KPNA6, KPNB1, KRR1, KRT1, KRT10, KRT13, KRT14, KRT16, KRT17, KRT18, KRT19, KRT2, KRT24, KRT3, KRT31, KRT5, KRT6A, KRT6B, KRT6C, KRT71, KRT75, KRT76, KRT78, KRT8, KRT82, KRT84, KRT85, KRT9, KTN1, KYAT3, LARP1, LARP4B, LARS1, LCP1, LDHA, LDHB, LGALS3BP, LGALS7, LIN9, LMNA, LONP2, LRPPRC, LRRC41, LRRC47, LRRTM2, LSM12, LSM2, LTV1, LUC7L2, LUC7L3, LYAR, LYZ, MACO1, MAGED1, MAGED2, MAP1A, MAP1B, MAP1LC3A, MAP1LC3C, MAP4, MAP4K2, MAPK1, MAPK3, MAPKAPK2, MARK2, MAT2A, MATR3, MCCC2, MCM3, MCM4, MCM5, MCM6, MCM7, MCMBP, MDH1, MDH2, MIA3, MICU1, MIF, MKLN1, MOB3B, MOGS, MOV10, MRPL12, MRPL15, MRPS18B, MRPS21, MRPS22, MRPS23, MRPS27, MRPS28, MRPS30, MRPS31, MRPS9, MRTO4, MSH6, MSI1, MSI2, MT-CO2, MTA2, MTAP, MTDH, MTHFD1, MTHFD1L, MTHFD2, MTPAP, MTPN, MTREX, MYBBP1A, MYH10, MYH15, MYH9, MYL6, N4BP2, NACA, NAGK, NAMPT, NAP1L1, NAP1L4, NAT10, NCAPG, NCBP1, NCBP2, NCBP3, NCOA5, NDUFA10, NDUFS2, NDUFS3, NEDD4, NEK1, NEK9, NF1, NFKB1, NFS1, NGB, NHP2, NIFK, NIP7, NIPSNAP1, NIPSNAP2, NKRF, NME1, NOL11, NOLC1, NONO, NOP56, NOP58, NPEPPS, NPM1, NRAS, NRBF2, NSF, NSMAF, NSUN2, NT5DC2, NTPCR, NUCB2, NUCLEOLIN, NUDC, NUDT1, NUDT16L1, NUDT21, NUFIP2, NUMA1, NUP153, NUP155, NUP205, NUP210, NUP43, NUP62, NXF1, OAT, OBI1, OBSL1, OLA1, P3H1, P4HA1, P4HB, PA2G4, PABPC1, PABPC4, PABPN1, PAICS, PAIP1, PAIP2, PARK7, PARN, PARP1, PBDC1, PCBD1, PCBP1, PCBP2, PCDH18, PCMT1, PCNA, PDCD11, PDCD2, PDCD6, PDCD6IP, PDHA1, PDHA2, PDHB, PDIA3, PDIA4, PDIA6, PDXK, PEBP1, PEF1, PFAS, PFDN2, PFKL, PFKP, PFN1, PFN2, PGAM2, PGK1, PGRMC1, PHB1, PHB2, PHF6, PHGDH, PIH1D1, PIK3C3, PIK3CD, PIK3CG, PIK3R4, PIP, PIP4P1, PJA2, PKLR, PKM, PKN2, PKP1, PLK1, PLOD1, PLOD2, PLOD3, PLRG1, PLS3, PNKD, POF1B, POLDIP2, POLR2A, POLR2B, POLR2C, POLR2E, POLRMT, POP1, POT1, PPA1, PPIA, PPIB, PPIF, PPIL1, PPM1F, PPM1G, PPP1CA, PPP1CB, PPP1CC, PPP1R15A, PPP1R9A, PPP2CA, PPP2R1A, PPP2R1B, PPP2R2A, PPP2R2D, PPP3CA, PPP4C, PPP5C, PPP6C, PPP6R2, PPP6R3, PPT1, PRDX1, PRDX2, PRDX3, PRDX4, PRDX6, PRH1, PRKAA1, PRKAA2, PRKAB1, PRKAB2, PRKAG1, PRKAG2, PRKAR2A, PRKCI, PRKDC, PRKRA, PRMT1, PRMT5, PRPF18, PRPF19, PRPF3, PRPF31, PRPF39, PRPF4, PRPF40A, PRPF8, PRPH, PRPS1, PRPS1L1, PRPSAP2, PRRC2A, PRSS3, PSAT1, PSMA3, PSMA5, PSMA6, PSMA7, PSMB1, PSMB5, PSMB6, PSMC1, PSMC2, PSMC3, PSMC4, PSMC5, PSMC6, PSMD14, PSMD2, PSMD3, PSMD4, PSMD6, PSMD7, PSPC1, PTBP1, PTBP2, PTBP3, PTCD3, PTGES3, PTPN1, PTPRA, PUF60, PUM2, PURA, PURB, PUS1, PWP1, PWP2, PYCR1, PYCR3, PYGL, QKI, RAB1A, RAB35, RAB5C, RAB7A, RACK1, RAD54B, RAE1, RALY, RAMAC, RAN, RANBP2, RANBP6, RANGAP1, RAP1B, RARS1, RASSF5, RB1CC1, RBBP4, RBBP6, RBBP7, RBFOX2, RBM14, RBM28, RBM3, RBM34, RBM39, RBM4, RBMS1, RBMX, RBMXL2, RCAN3, RCC1, RCC2, RCN2, RFC2, RFC4, RFC5, RGPD4, RNF40, RNMT, RO60, RPA1, RPF2, RPL10A, RPL10L, RPL11, RPL12, RPL13, RPL13A, RPL14, RPL15, RPL17, RPL18, RPL18A, RPL19, RPL21, RPL22, RPL23, RPL23A, RPL24, RPL26L1, RPL27, RPL28, RPL3, RPL30, RPL31, RPL34, RPL35A, RPL36, RPL36AL, RPL37A, RPL38, RPL3L, RPL4, RPL5, RPL6, RPL7, RPL7A, RPL7L1, RPL8, RPL9, RPLP0, RPLP1, RPLP2, RPN1, RPN2, RPS10, RPS11, RPS12, RPS13, RPS14, RPS15, RPS15A, RPS16, RPS17, RPS18, RPS19, RPS2, RPS20, RPS21, RPS23, RPS24, RPS25, RPS27A, RPS27L, RPS29, RPS3, RPS3A, RPS4X, RPS5, RPS6, RPS7, RPS8, RPS9, RPSA, RRM1, RRP12, RRP1B, RRS1, RSF1, RSL1D1, RTCA, RTCB, RTRAF, RUBCN, RUBCNL, RUVBL1, RUVBL2, SACK1H, SAFB, SAFB2, SAMHD1, SART3, SBDS, SCARB1, SDF2L1, SDF4, SDHA, SDHB, SEC16A, SEC23A, SEC23B, SEC24A, SEC24B, SEC24C, SEC31A, SEC61A1, SEC61A2, SEC61B, SEH1L, SERBP1, SERPINA12, SERPINH1, SET, SF1, SF3A1, SF3A3, SF3B1, SF3B2, SF3B3, SF3B4, SF3B6, SFN, SFPQ, SGO1, SGO2, SH3GL1, SH3GLB1, SH3GLB2, SH3PXD2A, SHMT1, SHMT2, SIN3B, SKP1, SLC16A1, SLC1A5, SLC25A11, SLC25A12, SLC25A13, SLC25A22, SLC25A3, SLC25A4, SLC25A5, SLC25A6, SLC27A4, SLC3A2, SMAD9, SMARCA4, SMARCB1, SMARCC1, SMARCC2, SMARCD1, SMARCD2, SMARCD3, SMARCE1, SMC1A, SMC3, SMC4, SMCR8, SMN1, SMNDC1, SMU1, SND1, SNRNP200, SNRNP40, SNRNP70, SNRPA, SNRPB, SNRPC, SNRPD1, SNRPD2, SNRPD3, SNRPE, SNRPG, SNU13, SNW1, SNX13, SNX5, SNX9, SOD1, SORT1, SPAG17, SPART, SPOUT1, SPTAN1, SPTLC1, SQSTM1, SREK1, SRI, SRM, SRP14, SRP9, SRPK1, SRPRB, SRRM1, SRRM2, SRRT, SRSF1, SRSF10, SRSF11, SRSF2, SRSF3, SRSF4, SRSF5, SRSF6, SRSF7, SRSF9, SS18, SSB, SSBP1, SSR1, SSR4, SSRP1, ST13, STAT3, STAU1, STBD1, STEEP1, STIP1, STK3, STK4, STOML2, STRAP, STRBP, STRN, STUB1, SUCLA2, SUCLG1, SUCLG2, SUGP2, SUGT1, SUMO2, SUPT16H, SUPT5H, SYNCRIP, TAF15, TAF9, TAGLN2, TALDO1, TARDBP, TARS2, TBC1D2B, TBC1D32, TBC1D4, TBL2, TBL3, TCOF1, TCP1, TECR, TERF2, TERF2IP, TFAM, TFB1M, TFCP2, TFG, TFRC, TGFBRAP1, TGM3, THTPA, TIA1, TIAL1, TIMM13, TIMM23, TIMM50, TKT, TMEM109, TMEM33, TMPO, TMX3, TNRC6A, TNRC6B, TOE1, TOP1, TP53BP2, TPI1, TPP1, TPR, TRA2A, TRA2B, TRAP1, TRAPPC2L, TRIM21, TRIM25, TRIM28, TRIM33, TRIP13, TRIP6, TRMT1L, TRMT2A, TRMT6, TRMT61A, TRNAU1AP, TSG101, TSLIG3A, TSLIG3B, TSR1, TSR2, TTBK1, TTC4, TUBA1A, TUBA1C, TUBA3C, TUBA4A, TUBA4B, TUBAL3, TUBB, TUBB1, TUBB2A, TUBB2B, TUBB3, TUBB4B, TUBB6, TUFM, TUT4, TXN, U2AF1, U2AF2, U2SURP, UBA1, UBA5, UCHL1, UGGT1, ULK1, ULK2, UMPS, UNC45A, UPF1, UPF3B, UQCRC2, UQCRQ, USP15, USP7, USP9X, UST, UTP11, UVRAG, VBP1, VCP, VIM, VPS18, VPS28, VPS33A, VPS35, VPS41, VTN, WASHC3, WBP2, WDR12, WDR18, WDR26, WDR33, WDR41, WDR45, WDR48, WDR5, WDR6, WDR62, WDR77, WDR82, WDR87, WIPI2, WTAP, XPO1, XPOT, XRCC5, XRCC6, XRN2, YAE1, YARS1, YARS2, YBX1, YBX3, YLPM1, YME1L1, YTHDC2, YTHDF1, YTHDF2, YWHAB, YWHAE, YWHAG, YWHAH, YWHAQ, YWHAZ, ZC3H15, ZC3H18, ZC3HAV1, ZCCHC3, ZCCHC8, ZFR, ZNF207, ZNF326, ZNF346, ZNF768, ZNG1B, ZNRD2, ZPBP2
Column: NIHMS208952-supplement-5.xlsx-Torin_MS_Data_Set-Symbol

Genes (50): ABHD10, ANKFY1, ANP32E, ATG14, ATG2B, BLOC1S5, BSDC1, BTBD8, CEP170B, CEP78, CKAP4, DNAAF4, EMILIN3, ESYT2, FLCN, FLNC, FNIP1, FXR2, FYCO1, GABARAPL1, GLG1, LGALS7, MAGED2, MAP1A, MICU2, MON1B, MRPL38, NBR1, NIPSNAP1, NIPSNAP2, NSUN4, NUDCD3, RAD54L2, RCN2, RMC1, RTL6, RUBCN, RUBCNL, SH3GLB2, SMCR8, TECPR2, TEDC1, TEFM, TELO2, TMEM160, TRABD, TRAPPC12, WAC, WDR45, WDR62
Column: NIHMS208952-supplement-8.xlsx-No_GO_Analysis-Gene_Symbol
Caption: function based on GO component descriptors, functional domains, or previous studies on yeast orthologs (**Supplementary Table S7**)

Genes (85): ANKFY1, ATG10, ATG101, ATG12, ATG13, ATG14, ATG2A, ATG2B, ATG3, ATG4B, ATG5, ATG7, ATG9A, ATG9B, CCAR1, CDC37, CLINT1, DDA1, DNAAF4, DOCK1, DZIP3, FAM184A, FNBP1, FNIP1, FUNDC1, FYCO1, GABARAP, GABARAPL1, KBTBD6, KBTBD7, KLHDC10, MAP1B, MON1A, NBR1, NEDD4, NEK9, NIPSNAP1, NIPSNAP2, NRBF2, NSMAF, PDCD6IP, PEBP1, PI4K2A, PIK3C2A, PIK3C3, PRKAA1, PRKAA2, PTOV1, RAB3GAP1, RABGAP1, RASSF5, RB1CC1, RMC1, RUBCNL, SAV1, SLC27A4, SNAP29, STBD1, STK3, STK4, TBC1D15, TBC1D2B, TBC1D9B, TECPR1, TECPR2, TMEM160, TRAPPC11, TRAPPC12, TRAPPC4, TRAPPC5, TRAPPC8, TSC1, UBA5, ULK2, USP10, USP11, VPS13D, WDR11, WDR45, WDR45B, WDR62, WIPI1, WIPI2, ZNRD2, ZWINT
Column: NIHMS208952-supplement-6.xlsx-Sheet1-GeneSymbol
Caption: GFP-MAP1LC3B or GFP-GABARAP were transfected in quadruplicate with 30 nM of the indicated siRNAs (**Supplementary Table S5**)

Genes (81): ANKFY1, ATG10, ATG12, ATG13, ATG14, ATG2A, ATG2B, ATG3, ATG4B, ATG5, ATG7, ATG9A, ATG9B, CCAR1, CDC37, CLINT1, DDA1, DNAAF4, DOCK1, DZIP3, FAM184A, FNBP1, FNIP1, FUNDC1, FYCO1, GABARAP, GABARAPL1, KBTBD6, KBTBD7, KLHDC10, MAP1B, MON1A, NBR1, NEDD4, NEK9, NIPSNAP1, NIPSNAP2, NRBF2, NSMAF, PDCD6IP, PEBP1, PI4K2A, PIK3C2A, PIK3C3, PRKAA1, PRKAA2, PTOV1, RAB3GAP1, RABGAP1, RASSF5, RB1CC1, RMC1, RUBCNL, SAV1, SLC27A4, SNAP29, STBD1, STK3, STK4, TBC1D15, TBC1D2B, TECPR1, TECPR2, TMEM160, TRAPPC12, TRAPPC4, TRAPPC5, TRAPPC8, TSC1, UBA5, ULK2, USP10, USP11, VPS13D, WDR45, WDR45B, WDR62, WIPI1, WIPI2, ZNRD2, ZWINT
Column: NIHMS208952-supplement-6.xlsx-Sheet1-Used_in_this_study
Caption: GFP-MAP1LC3B or GFP-GABARAP were transfected in quadruplicate with 30 nM of the indicated siRNAs (**Supplementary Table S5**)

Genes (65): AMBRA1, ATG10, ATG101, ATG12, ATG13, ATG14, ATG16L1, ATG2A, ATG3, ATG4B, ATG4C, ATG5, ATG7, BECN1, CAMKK2, CLN3, DDA1, DDIT3, FOXO3, FYCO1, GABARAP, GABARAPL1, GABARAPL2, GOSR1, HIF1A, KBTBD7, KLHDC10, MAP1LC3A, MAP1LC3B, MAP1LC3C, MLST8, NEK9, NIPSNAP2, NRBF2, NSF, NSMAF, PDPK1, PIK3C2A, PIK3C3, PIK3CG, PRKAA1, PRKAA2, PRKAB1, PRKAB2, PRKAG1, PRKAG2, RAB24, RABGAP1, RASSF5, RB1CC1, SH3GLB1, SH3GLB2, SQSTM1, STK11, STK3, STK4, TECPR1, TRAF2, UBA5, ULK1, ULK2, UVRAG, WDR45, WIPI1, WIPI2
Column: NIHMS208952-supplement-2.xlsx-Bait_list-Baits_Analyzed_in_This_Study
Caption: vesicle trafficking were retrovirally expressed as Flag-HA-fusion proteins in 293T cells (Supplementary Fig. S1a, **Table S1**)

Genes (64): AMBRA1, ATG10, ATG101, ATG12, ATG13, ATG14, ATG16L1, ATG2A, ATG3, ATG4B, ATG4C, ATG5, ATG7, BECN1, CAMKK2, CLN3, DDA1, DDIT3, FOXO3, FYCO1, GABARAP, GABARAPL1, GABARAPL2, GOSR1, HIF1A, KBTBD7, MAP1LC3A, MAP1LC3B, MAP1LC3C, MLST8, NEK9, NIPSNAP2, NRBF2, NSF, NSMAF, PDPK1, PIK3C2A, PIK3C3, PIK3CG, PRKAA1, PRKAA2, PRKAB1, PRKAB2, PRKAG1, PRKAG2, RAB24, RABGAP1, RASSF5, RB1CC1, SH3GLB1, SH3GLB2, SQSTM1, STK11, STK3, STK4, TECPR1, TRAF2, UBA5, ULK1, ULK2, UVRAG, WDR45, WIPI1, WIPI2
Column: NIHMS208952-supplement-3.xlsx-HCIPs-Bait; NIHMS208952-supplement-3.xlsx-Complete_MS_data-Bait
Caption: the 6 human ATG8 proteins, we identified 67 HCIPs (Fig. 3a,b, Supplementary Fig. S8a, **Table S2**)

Genes (394): ABCD3, ABHD10, ACACA, ADSL, ADSS2, AFG3L2, AGL, AGPS, ALDH2, ALDH7A1, ALDH9A1, AMOT, ANKFY1, ANXA1, ARG1, ARNT, ASNS, ASPH, ATG101, ATG12, ATG13, ATG14, ATG16L1, ATG2B, ATG3, ATG4B, ATG5, ATG7, AUP1, BAIAP2L1, BANP, BECN1, BIRC2, BIRC3, BLOC1S5, BRSK2, BTBD8, CAB39, CAB39L, CACYBP, CALM1, CAND1, CASP14, CBR1, CCAR1, CCAR2, CCDC47, CCT2, CCT3, CCT7, CDC37, CEBPB, CEP170B, CEP78, CHEK1, CKAP4, CLINT1, CLPTM1L, CLTA, CLTC, COL18A1, COPA, COPB2, COPG1, COX15, CPT1A, CPVL, CSNK1G3, CTNND1, CUL2, CUL3, CYC1, DCAF1, DCAF11, DCAF17, DCAF5, DDA1, DDB1, DDB2, DDOST, DDX20, DDX39A, DFFA, DIABLO, DIP2B, DNAAF4, DNAJB1, DNAJC7, DNM2, DOCK1, DSC1, DYNLL1, DZIP3, ECHS1, ECPAS, EIF3A, EIF4B, EIF5, EIF5B, EMD, EMILIN3, ENPP1, ERC1, ERP44, ESD, ESYT2, ETFA, FANCI, FARSB, FKBP4, FKBP5, FLCN, FLNA, FLNC, FMR1, FNBP1, FNIP1, FOXK1, FOXO3, FREM1, FXR2, FYCO1, G3BP1, GABARAP, GABARAPL1, GABARAPL2, GAN, GANAB, GBF1, GCN1, GDI1, GDI2, GEMIN4, GFPT1, GLG1, GMPS, GOLGA3, GPC4, GSK3B, GSPT1, GSTO1, GTF3C1, GTF3C3, GYG1, GYS1, HACD3, HACL2, HADH, HADHA, HADHB, HAT1, HGH1, HK1, HSBP1, HSD17B12, HSD17B4, HSP90B1, HTRA2, IDH3A, IMMT, INA, IPO5, IQGAP1, IQGAP2, IRAK1, KBTBD6, KBTBD7, KCTD12, KEAP1, KIF23, KIF5B, KRT4, KRT85, LAP3, LARS1, LGALS7, LLGL1, LMNA, LONP1, LRPPRC, LTA4H, MAGED2, MAP1A, MAP1B, MAP1LC3A, MAP1LC3C, MAP1S, MAP3K15, MAP3K5, MAP3K6, MAP4, MAPK14, MAST3, MCM2, MCMBP, MLF2, MON1B, MRPL38, MRPL45, MTA2, MTM1, MTOR, MYH2, MYH4, NAA15, NAMPT, NANS, NAPA, NAPG, NBR1, NCOA7, NEDD4, NEFM, NEK7, NEK9, NET1, NIPSNAP1, NIPSNAP2, NPEPPS, NRBF2, NSF, NSMAF, NSUN4, NUDC, NUDCD3, NUP155, NUP205, NUP93, OBSL1, OSBPL8, PA2G4, PARP1, PARS2, PDCD6IP, PDHA1, PFAS, PFKL, PFKP, PGK1, PGM1, PHB1, PHB2, PI4K2A, PI4KB, PIK3C2A, PIK3C3, PIK3CG, PIK3R4, PKP1, PLK1, PLOD3, POLRMT, PRKAA1, PRKAA2, PRKAB1, PRKAB2, PRKAG1, PRKAG2, PRKAR1A, PRKCI, PRKDC, PRMT7, PSMC1, PSMC2, PSMC4, PSMC5, PSMD2, PTOV1, PTPRA, RAB3GAP1, RAB3GAP2, RABGAP1, RABGAP1L, RASSF1, RASSF2, RASSF4, RASSF5, RB1CC1, RBBP7, RBFA, RBM26, RBMX, RCN2, RIF1, RMC1, RPA1, RPA2, RPA3, RPL35, RPN2, RTL6, RUBCN, RUBCNL, SAFB, SAFB2, SAV1, SCFD1, SEC22B, SEC23B, SEC24B, SEC61A2, SEH1L, SF3A1, SFXN1, SFXN4, SH3GLB1, SH3GLB2, SH3PXD2A, SHMT2, SIGMAR1, SLC25A10, SLC25A11, SLC25A22, SLC27A4, SMC1A, SMC3, SMCR8, SNAP23, SNAP29, SNAPC4, SND1, SPTLC1, SQSTM1, SRM, SSRP1, STBD1, STIM1, STIM2, STK3, STK4, STRADA, STRADB, STX12, STX5, STX6, STX7, STX8, SUPT16H, TANK, TAOK1, TARS1, TBC1D15, TBC1D2B, TBC1D7, TBK1, TBL2, TECPR2, TEDC1, TEFM, TELO2, TFCP2, TGFBRAP1, TGM3, TJP1, TJP2, TKT, TMEM160, TMPO, TP53BP2, TRABD, TRAPPC12, TRAPPC8, TRIP13, TSC1, TWNK, UBA5, UFC1, UFM1, ULK1, UNC45A, USP10, USP11, USP7, UTRN, UVRAG, VANGL1, VARS1, VDAC2, VPS18, VPS33A, VTI1B, WARS1, WDR45, WDR62, WDTC1, XIRP2, XPO1, XPOT, YLPM1, YWHAB, YWHAE, YWHAH, ZNF24, ZWINT
Column: NIHMS208952-supplement-3.xlsx-HCIPs-Symbol
Caption: the 6 human ATG8 proteins, we identified 67 HCIPs (Fig. 3a,b, Supplementary Fig. S8a, **Table S2**)

Paper: PMC2901998 (part 1 of 3)
